Paper: PMC3428527
Gene lists read by software from the paper's tables and supplementary files (Rummagene). Names were converted to human gene symbols, whatever the organism studied; row order is not kept.

Column: 18_2012_Article_992.nxml--Protein_name
Caption: mTLE, i.e., glutamatergic/GABAergic transmission, the immune response, and glial K+ and water homeostasis (Table **4**)  Deregulated miRNA target components of key pathways in mTLENameGRIA1GRIA2GRIA3GRIA4GRIN1GRIN2AGRIN2BGRIN2CGRIN2DGRM1GRM5SLC17A7SLC1A3SLC1A2SLC1A1GLULGLSGABRA1GABRA2GABRA3GABRA4GABRA5GABRA6GABRB1GABRB2GABRB3GABRG1GABRG2GABRG3GABBR1GABBR2IL1AIL1BIL1RNIL5IL6IL7IL10IFNA1TNFCCL2CCL3CCL4CCL5CCL22VEGFAICAM1AQP4KCNJ10
Genes (22): GRIN2A, AQP4, SLC1A3, CCL4, IL7, IL6, GRIN2B, CCL5, GRIN2D, KCNJ10, CCL3, SLC1A1, ICAM1, CCL2, IL6R, IL10, SLC17A7, IL5, CCL22, VEGFA, SLC1A2, GRIN2C
